Gene lists read by software from the paper's tables and supplementary files (Rummagene). Names were converted to human gene symbols, whatever the organism studied; row order is not kept.

Genes (5): GADD45B BTG2 GAPDH CALML4 DUSP5
Column: 13018_2024_Article_5340.nxml-Table_2-Gene

Genes (231): GPM6A PHLDA1 FRMD4A VNN1 STEAP4 LGI1 MAK ING4 FNDC4 ST3GAL1 ZNF471 IL12RB2 KCNK1 F5 PPIF FOXC2 PTPN11 CLIC3 CCL3L3 ABI3BP LUZP2 PPP1R3C HOXA9 HMOX1 KEL MED8 HBA2 P2RX3 C1QTNF3 ANGPTL4 FRK FANCF KCNV1 MRPS12 PCDH12 SPAG4 STC2 GSTM4 DUSP4 MAOB HIC1 SLC24A1 EGR3 APC2 H2AC7 PFKFB3 KCTD14 SBNO1 BMP2 CSF3 SH2D1A NLRP1 NPAS1 BCL2A1 ERMAP MYRIP ATP8B1 PRLR WDR46 SLC4A8 RASAL2 MGAM NPTX2 DENND2A S100P CST6 HEMK2 TRAF4 IL3RA XRCC4 PI3 DBP RGS13 TK1 SLC8A2 TTC21B GPRC5A PCSK1 HP GSTT1 CCL2 TUBB2B QTRT1 CDC42 NPR3 CH25H MIA2 TRMO TWSG1 RPS4Y1 LARGE1 LILRA4 USP9Y PDE4B NPAS2 GCH1 FOS PTGDR KRT17 CCL21 EGR2 PLAG1 CXCL1 SERPINA3 SLC39A14 IFIT1 ATN1 MBTD1 SYNJ2 ZC3H12A IL18R1 KLF12 STX11 IFI44L COL4A6 NTHL1 RTN1 PSPH CDKN1C GPC1 SMARCAL1 NLGN4Y SALL1 C17orf75 SON PGF NRP1 GPR4 CD83 REPS1 CACNA2D3 IL33R CCL3 REST SPDEF THBD CCL25 PRG2 TNFRSF10D ELOVL4 ENG PRDM2 C3orf52 NR4A3 CENPF RTP4 LRRN3 KLHL4 SERPINA1 MVD KCNK3 PDZRN4 SPATA1 CPT2 TMEM156 TMEM106C ELF4 CNR1 ILF3 GRIN2D SRPRA ANKRD11 CRYBB1 MED6 NUDT1 RARRES1 ST8SIA1 ZMYM5 ABCC2 CYP39A1 FPR1 KCNQ4 OSGEPL1 SERPINE1 UBE2O LAG3 LIAS CCL3L1 SIRT4 PCDH1 HIPK1 ADGRE3 SOCS1 FLOT1 SPATA2 TNFRSF10B IER3 UTF1 TGFBRAP1 SPON1 HTR1E ZNF671 HLF DYM ZFP2 SNRK SCUBE3 CXCL13 BMP4 BCAS4 DST WDHD1 HBB DIAPH3 TCIM DGKB SH2D3A GPSM2 CCL8 KLF13 MTMR7 HEMK1 CDK5R1 TBX5 ERO1B ODF2 HAPLN1 SERPINE2 IFT74 MME DKK2 JUP EIF1AY DYRK3 EYA2 SIL1 EHHADH IL18RAP ADRB1 SLC44A1 ADAMTS9
Column: 13018_2024_5340_MOESM1_ESM.xlsx-Sheet_1-Only_WGCNA

Genes (66): SPTBN1 PTX3 NR1D1 OLR1 SCG2 TDO2 DDIT4 ANGPTL7 PPP1R1A SCRG1 MTHFD2 TNFSF11 CDH2 RHOB TRAF3IP3 CEBPD SGCG NID2 MT1M MGAT4C ADM LAMA3 ANOS1 MEST ALDH5A1 FKBP5 HSD11B2 COL1A1 CXCL12 PTGDS MYOM2 ADAM12 TXNIP MXRA5 HIF3A LRRC17 STMN2 KCNQ1 CEBPA POU2AF1 PER1 TSC22D3 SDC1 NKG7 TLR7 LRRC15 APOD IL1R2 TIPARP NFKB2 INHBB GAP43 TREM2 HK3 ZBTB16 FAP SGCA CYP4B1 JCHAIN CHST7 ZFP36L2 MMP1 PPP1R16B OGN CD52 DEPP1
Column: 13018_2024_5340_MOESM1_ESM.xlsx-Sheet_1-Only_DEGs

Genes (72): CALML4 MXD1 LDLR CCNL1 GADD45B JUN LRCH1 PIM1 EPRS1 HTR2B SLC2A14 PMAIP1 CX3CR1 NR4A1 LTC4S CSPP1 CRISPLD2 RND1 RGS1 BTG2 CMKLR2 MYC H2AC18 LIF WIF1 MAFF ATF3 WNT5B ZIC1 TNFAIP3 DDX3Y MYO6 NELL1 SLC16A7 ADAMTS1 DUSP5 JUND CXCL2 SOD2 CDKN1A SLC18A2 SLCO4A1 CCN1 DUSP2 BSCL2 IL6 RUFY2 HAS1 PHACTR1 KLF4 MCL1 TGFBR2 ARC SLC2A3 ZFP36 NR4A2 FOSL1 EGR1 WASL SLC7A5 MTSS1 RGS16 MAP3K8 STC1 GAMT NFIL3 SELE DNAJC3 FOSB EEA1 SLC19A2 VEGFA
Column: 13018_2024_5340_MOESM1_ESM.xlsx-Sheet_1-WGCNA_AND_DEGs

Genes (5): BTG2 TNFAIP3 DUSP5 CALML4 GADD45B
Column: 13018_2024_5340_MOESM2_ESM.xlsx-Sheet1-LASSO

Genes (15): ZFP36 JUN DUSP5 ATF3 CDKN1A FOSL1 CALML4 EGR1 NR4A1 CCN1 IL6 GADD45B FOSB MYC BTG2
Column: 13018_2024_5340_MOESM2_ESM.xlsx-Sheet1-SVM

Genes (13): DUSP5 GADD45B CDKN1A JUN KLF4 ATF3 BTG2 CCN1 NR4A1 ZFP36 TNFAIP3 CALML4 CXCL2
Column: 13018_2024_5340_MOESM2_ESM.xlsx-Sheet1-RF

Genes (5): MYC FOSB FOSL1 IL6 EGR1
Column: 13018_2024_5340_MOESM2_ESM.xlsx-Sheet2-Only_SVM

Genes (6): ZFP36 NR4A1 ATF3 CDKN1A JUN CCN1
Column: 13018_2024_5340_MOESM2_ESM.xlsx-Sheet2-SVM_AND_RF_NOT_LASSO

Paper: PMC11658098
